Paper: PMC3562514
Source: Rummagene, which extracts columns of genes from supplementary tables. Genes are given as human symbols even where the study used another organism, and not in the table's order.

Column: 1471-2164-13-620-S2.csv--ensembl_gene_id
Caption: is illustrated in Table 1; the full mapping table is included as Additional file **2**  Additional file 2The complete mapping table in CSV format. Filtered for sense intronic transcripts only  Click here for file
Genes (341): ABCF1 ABLIM2 ABR ADAMTSL1 ADAMTSL4 ADGRB2 AKAP6 AKT2 ALDH4A1 AMBRA1 AMOT ANK1 ANK2 ANKRD28 ANKRD30B ANKRD30BL ANP32A ANTXR1 AOPEP APOLD1 ARFGAP1 ARHGEF11 ARL10 ARL15 ARPP21 ARRB1 ASH1L ASTN1 ATAD2 ATF2 ATG4D ATP11C ATP2B2 ATP5MK AVL9 B9D1 BAALC BABAM2 BBC3 BCL7C BID BIRC6 BIRC7 C3orf52 CALCR CAPN15 CCAR1 CCNB1IP1 CDC20B CDC73 CDH13 CFAP43 CFAP45 CHD2 CHLSN CHM CHPF2 CHRM2 CKS1B CKS2 CLCN5 CLMB CLYBL CNNM4 COL27A1 COL3A1 COL5A2 COL7A1 COLQ COPZ1 COPZ2 COXFA4L3 CPE CPSF1 CTBP2 CTDSP1 CTDSP2 CTDSPL CYLD DALRD3 DAPK3 DCAF6 DDIT3 DENND1A DHX30 DICER1 DIS3L2 DMD DNAJC5 DNM2 DNM3 DNMT3A DPCD DPY19L1 DRD2 DTL EBF3 EEFSEC EGFL7 EHMT1 EIF4A2 EIF4G3 EIF4H ELMO1 EML2 EPCAM ERBB4 EVL F8 FADS1 FAM114A1 FAM184A FAM78B FARP1 FARP2 FASTKD2 FBXL18 FBXL7 FBXW7 FGF13 FOCAD FOXP1 FRMD4A FSTL4 FUT8 GAB1 GABRA3 GABRE GALNT10 GALNT7 GATAD2A GCH1 GDF15 GDF5 GIPR GLYCTK GOLGA8A GOLGA8B GPC1 GRID1 GRM8 GULP1 HNRNPK HOXA9 HOXB3 HOXC4 HOXD3 HS3ST3A1 HS3ST4 HTR2C HUWE1 IGF2 IHH ITCH JMJD1C KANSL2 KAT2B KDM1A KIAA0930 KIAA1217 KIF1B KLF7 KLHL25 KLHL3 KRIT1 KRTAP13-2 L3MBTL4 LAMB3 LEMD1 LIMA1 LIN7A LMBRD2 LMTK1 LPIN1 LPP LRMDA LRP1 LYST MAP2K4 MAPK8IP3 MAPKBP1 MCM7 MED13L MEGF6 MEST MGA MGAT4B MICAL3 MRE11 MTUS1 MYH6 MYH7 MYH7B MYO1E MYO5B MYO5C NALF1 NAV1 NDUFAF6 NELFE NFATC2 NFE2L2 NFYC NHSL1 NOP56 NOS1AP NR2F2 NR6A1 NRDC NSRP1 NTMT2 NUMA1 NVL OSBP OSBP2 PANK1 PANK2 PANK3 PATJ PC PCDH15 PDE2A PDE4D PFKFB3 PIGL PITPNM2 PKD1 PLEC PLEKHJ1 POLR1F POLR3F PPARGC1B PPFIA1 PPP3CA PRDM16 PRIM2 PRKCA PRKD2 PRKG1 PTK2 PTPRJ PTPRN PTPRN2 R3HDM1 RAB3GAP2 RABL6 RASSF3 RBPMS2 RCL1 REXO1 RGS22 RIPOR3 RNF130 RPS6KA1 RPS6KA2 RPS6KA4 RTCA RTN4R SCAF8 SCARA5 SCD5 SEC24B SEMA3F SEMA4G SEPTIN6 SERF2 SGCZ SGIP1 SH2B2 SH3TC2 SHOC2 SKA2 SKAP1 SLC25A13 SLC25A15 SLC6A16 SLIT2 SLIT3 SMC4 SNCB SND1 SORCS2 SOX7 SP4 SPATA13 SPINK8 SREBF1 SREBF2 SRSF2 SSH1 ST8SIA4 STRN3 SUPT3H SVIL SYT1 TAF1D TANGO2 TENM4 TLE3 TLN2 TMEM164 TMEM187 TMEM232 TMEM245 TMEM258 TMEM42 TMF1 TNIK TNKS TOP3B TP63 TPCN2 TPST2 TRIB2 TRPM1 TRPM3 TTF2 TUFT1 UBAC2 UCKL1 UGT8 UMPS VGLL1 VPS39 VTI1A VWA5B2 WDR1 WDR44 WDR82 WIPI1 WLS WWP2 XKR6 XXYLT1 ZFR ZNF141 ZNF385B ZNF710 ZNF766 ZNRF2 ZRANB2

Column: 1471-2164-13-620-S4.pdf-3-GenSymbols
Caption: reports generated by performing case-studies are provided as supplementary material (Additional files 3 and **4**)  Additional file 4Overview of the pipeline outputs (raw MMpred output for both case studies)  Click here for file
Genes (10): IL6R KLRG2 NBAS OSBPL3 PABIR3 PI4K2A PPTC7 PTGFRN RNF125 TFIP11

Column: 1471-2164-13-620-S4.pdf-4-Gene
Genes (8): DCAF4L2 DCN ERVW-1 LDLRAP1 MAP4K1 PABIR3 SPATA22 ZFP42
